Paper: PMC13711480
Gene lists read by software from the paper's tables and supplementary files (Rummagene). Names were converted to human gene symbols, whatever the organism studied; row order is not kept.

Column: v1.xml-Table_3-Unnamed_9
Genes (13): WNT2B ZBTB48 EEPD1 KCNK3 NPNT EBF2 CACNB2 LMAN1L GRIN2B ADRB1 NT5C2 EIF2AK4 FGF5

Column: GEPI-50-0-s002.xlsx-Variant_comparison-Unnamed_10
Genes (110): OMA1 ST3GAL4 HRCT1 FOXC1 C20orf203 RORA SLC39A14 HLA-DQB1 NFATC2 TMBIM1 CPEB2 NEDD4L APOLD1 UHRF1 GDF10 RASIP1 FLI1 RAPGEF5 ARHGEF12 MRAP LRCH1 TERT MORC3 SLC45A4 ZCCHC7 RAPSN SUGCT SYT1 RSRC1 ALG9 MUC8 SFN QTMAN RC3H2 MYO9B GRIFIN SLC4A10 TRAPPC9 SYT14 TMEM219 UGT2B7 PCDH18 AKR1B10 MYH11 FMNL3 TRMT61A MMP14 GMDS CNTN5 GDF2 ZFP36L1 FTO SP140L SLC7A1 LTBP2 PKHD1 CDKAL1 ATP1B1 RGL3 POP4 TM7SF3 AAK1 BMAL1 UMOD AUTS2 LRRC69 ENPEP PRDM6 BICC1 BHLHE22 HM13 YES1 SERPINI1 UGGT1 TMEM176A ENSA TCF20 PRKCE ADCY9 ARL15 ZNF785 DYDC2 RAD52 PHACTR4 NIPSNAP2 BCAS3 ATL1 INSR NTM TNS3 PALLD SBF2 GIP UNC5C ANKS3 ZNF423 STXBP5 FBN1 UBAP1 ZBTB48 LSM1 NME9 HHIPL1 CACNA1D CALN1 RAPGEF3 BAHCC1 HSD17B12 MLLT10 MAPKBP1
